Paper: PMC8113443 (part 2 of 3)
Gene lists read by software from the paper's tables and supplementary files (Rummagene). Names were converted to human gene symbols, whatever the organism studied; row order is not kept.

Column: 41467_2021_22695_MOESM3_ESM.xlsx-membersOfModule_6-ENSG00000000460
Caption: Supplementary Data 28-74
Genes (832): ABCA7, ABHD8, ACADS, ACBD4, ACOT8, ACTR1B, ACVR2A, ADRA2C, ADRM1, AEN, AGO3, AGO4, AGPAT1, AIP, AK1, AKAP8, AKT1, ALCAM, ALDOA, ALG12, ALKBH4, ALKBH7, AMOTL2, ANAPC11, ANGPTL4, AP5B1, AP5S1, APRT, ARAF, ARFRP1, ARGLU1, ARHGAP45, ARHGEF16, ARID3A, ARL2, ARMC6, ARPC1B, ARPC4, ASB6, ASMTL, ATAD3A, ATAD3B, ATF5, ATG4D, ATM, ATRX, AURKAIP1, AVPI1, AXIN1, B3GAT3, B3GLCT, B3GNT8, B4GALT2, B4GALT7, B9D2, BAD, BANP, BBC3, BCL7C, BCR, BLTP1, BLVRB, BMP2K, BOLA1, BORCS6, BSG, C11orf24, C12orf57, C19orf25, C19orf47, C1orf122, C1orf35, C1orf56, C2CD5, C8G, C8orf82, CABLES2, CACFD1, CAMK2D, CAPS, CARD19, CASTOR2, CCDC112, CCDC124, CCDC137, CCDC171, CCDC183, CCDC66, CCM2, CCNH, CD14, CD151, CD320, CDC34, CDC37, CDIPT, CDK2AP1, CDK2AP2, CDK5RAP2, CDK9, CDPF1, CEBPA, CENPB, CENPX, CEP192, CEP43, CERCAM, CES2, CHCHD5, CHLSN, CHMP1A, CHMP6, CHPF, CIAO3, CIB1, CKAP4, CLDN3, CLIC3, CLK3, CLK4, CLPP, CNP, COG8, COMMD4, COMMD5, COMT, COMTD1, COPE, COQ8B, CORO1B, CPLANE2, CPTP, CRB3, CRELD2, CRIP2, CSGALNACT2, CSNK1E, CSNK1G2, CTBP1, CTU1, CTU2, CXXC1, CYP51A1, CYSRT1, DAB2IP, DACT2, DAPK3, DCLRE1C, DCXR, DDA1, DDAH2, DDR1, DDX39A, DDX49, DDX54, DEAF1, DEF6, DGAT1, DGCR2, DGCR6L, DGCR8, DGKZ, DHX30, DLG1, DMAC2L, DNAJC7, DNM2, DNPEP, DOHH, DPM3, DUS1L, DUS3L, DUSP23, DUSP9, DVL1, DVL2, DYNC2I2, DYNLT4, E2F4, E4F1, ECH1, ECI1, ECSIT, EDRF1, EEF1D, EEF2, EFHC1, EFHD2, EFNB1, EIF3G, ELF4, ELOB, EMC10, EMC9, EMD, ENG, ENKD1, EPS8L1, EPS8L2, ERCC1, ERCC6, ERCC6L2, ESRP2, ESRRA, ESS2, ETFB, EVA1B, EVI5L, EVPL, EXOC3, EXOSC4, EXOSC5, FAM110A, FAM151B, FAM174C, FAM219A, FAM3A, FAM43A, FAM89B, FARSA, FASTK, FASTKD4, FBXL12, FBXL14, FBXL15, FBXW5, FCSK, FDXR, FER, FGF2, FKBP8, FKTN, FLII, FLOT1, FNBP1L, FOXK2, FRA10AC1, FRS3, FRYL, FURIN, FUZ, G6PC3, GABARAP, GADD45G, GADD45GIP1, GALK1, GARIN5A, GASK1B, GATD1, GBA2, GCAT, GCDH, GCHFR, GDAP1, GDF15, GIMAP2, GIMAP4, GIPC1, GIT1, GMEB2, GMPPB, GNPTG, GPAA1, GPATCH2L, GPCPD1, GPR137, GPR146, GPR34, GPS1, GPX1, GPX4, GRK2, GRK6, GRN, GRTP1, GRWD1, GSDMD, GTF2F1, GTF2H2, GTPBP6, GUCD1, GUK1, H1-4, H2AC20, H2AC25, H2BC26, H3C13, H4C16, HACD4, HCFC1R1, HELZ, HIC2, HMG20B, HNMT, HPCAL1, HPS6, HRAS, HS6ST1, HSD11B1L, HSPB1, HSPBP1, HTRA2, IFRD2, IGSF8, IKBKG, IL6ST, ING5, IPO8, IRAK1, IRF2BP1, IRF3, ITGA3, IZUMO4, JMJD4, JMJD8, JOSD2, JPH2, JUND, JUP, KCNG1, KCTD6, KDM1B, KEAP1, KIF17, KIF1C, KLHL36, KRABD4, KRABD5, KXD1, L3MBTL3, LAGE3, LBX2, LDLRAP1, LIMK1, LIN7B, LMAN2, LMNA, LMNB2, LONP1, LRBA, LRPAP1, LRRC14, LRRC47, LRRC61, LRRC8A, LRRC8C, LRWD1, LSM7, LTBR, LUC7L2, LUC7L3, LY6E, LYPLA2, MACROD1, MAEA, MAF, MAFK, MAGIX, MAN1A1, MAN1B1, MAN2B2, MAP1LC3A, MAP2K2, MAPK8, MAPKAPK2, MARCHF1, MARK2, MBD3, MBLAC1, MCRIP1, MCRIP2, MEMO1, METRNL, METTL26, METTL27, MEX3D, MIA2, MICOS13, MIEF2, MIF, MIF4GD, MIIP, MISP3, MITF, MLLT1, MLLT3, MMP15, MOB3A, MON2, MPG, MPND, MPST, MROH6, MRPL23, MRPL28, MRPL41, MRPL55, MRPS12, MRPS2, MRPS26, MRPS34, MTDH, MTFP1, MTG2, MTLN, MTSS2, MUS81, MVB12B, N4BP2L1, N4BP3, NAA38, NABP1, NADK, NAPB, NAPRT, NARF, NCAPH2, NCLN, NDUFA11, NDUFA3, NDUFAF3, NDUFAF5, NDUFAF6, NDUFAF8, NDUFB7, NDUFS7, NDUFS8, NDUFV1, NELFB, NEURL1, NFKBIB, NFKBIL1, NGRN, NHERF1, NKIRAS2, NMB, NME3, NOC2L, NOP53, NOSIP, NPB, NPHP3, NR1H2, NR2F6, NRL, NSMAF, NSUN5, NTMT1, NUDT16L1, NUDT18, NUDT22, NUDT8, OBSL1, OFD1, OGFOD3, OTUD5, OXLD1, OXNAD1, P2RY6, PAGR1, PANK2, PANK4, PAXX, PCNX1, PCYT2, PDLIM2, PEMT, PEX10, PEX16, PEX39, PFKL, PGAP6, PGLS, PGM2L1, PGP, PHETA1, PHETA2, PHF10, PHF14, PHKB, PHPT1, PIAS4, PIGQ, PIM3, PIN1, PKD2, PKP3, PLCB3, PLCXD1, PLD3, PLEKHF1, PLEKHJ1, PLEKHM1, PLEKHM2, PMPCA, PNISR, POLR2E, POLR2I, POLR2L, POLR3H, POLRMT, PPFIA3, PPP1R12C, PPP1R16A, PPP1R35, PPP1R37, PPP1R3F, PPP2R2A, PPP3CA, PPP6R2, PPWD1, PRKAR1B, PRMT2, PROS1, PRPF31, PRPS2, PRSS27, PRSS8, PSMB10, PTGES2, PTGR2, PTPRU, PTRH1, PUSL1, PWWP2B, PXK, PYCR3, PYGB, R3HDM4, RAB24, RAB36, RAB40C, RAB5IF, RABAC1, RABGGTA, RAC3, RAD23A, RALY, RANGAP1, RASSF7, RBBP8NL, RBCK1, RBM10, RBM25, RBM41, RBM42, RCOR3, REEP4, REL, RELT, REV1, RFX3, RHBDD3, RHBDF1, RHOB, RHOF, RHOG, RILP, RIOX1, RITA1, RNF215, RNF26, RNH1, RNPC3, ROMO1, RPAP2, RPGR, RPL17, RPL18, RPL18A, RPL28, RPS15, RPS19BP1, RPS28, RPS6KB2, RPS9, RTL10, RUVBL2, S100A16, S1PR4, SAC3D1, SART1, SCAMP3, SCAND1, SCAP, SCARB1, SCYL1, SDF2L1, SDF4, SDHAF1, SELENOH, SEMA3B, SEMA4B, SEMA4C, SEMA7A, SENP3, SERTAD1, SETX, SFPQ, SGCB, SGTA, SH2B2, SH3BP2, SH3D19, SH3GL1, SH3YL1, SHARPIN, SHISA5, SIRT6, SIRT7, SIVA1, SLC10A3, SLC16A3, SLC16A5, SLC16A7, SLC25A1, SLC25A14, SLC25A39, SLC25A6, SLC27A4, SLC33A2, SLC38A6, SLC39A13, SLC39A3, SLC43A2, SLC4A2, SLC5A3, SLC66A1, SLX9, SMIM29, SMIM8, SMPD1, SNAPC2, SNX8, SOAT1, SOS1, SOWAHD, SPATA2L, SPG11, SPIRE2, SPSB3, SRSF6, SSH3, SSNA1, ST14, ST6GALNAC4, ST6GALNAC6, STARD3, STBD1, STK10, STK11, STK40, STOML1, STRN4, STUB1, STXBP5, SUGP1, SUPT20H, SUPT3H, SURF2, SURF6, SUV39H1, SWSAP1, SYDE1, SYNGR1, SYNGR2, TADA3, TAOK2, TAOK3, TBC1D2, TBC1D22A, TBC1D9B, TBCB, TBCK, TFE3, TFEC, TGFBR3L, THAP11, THAP3, THAP4, THAP7, THOC1, THOC2, THOC6, THOP1, THUMPD2, TIGD5, TIMM13, TIMM29, TIMM44, TINAGL1, TM6SF1, TMEM102, TMEM11, TMEM115, TMEM129, TMEM132A, TMEM134, TMEM187, TMEM198, TMEM250, TMEM259, TMEM80, TMUB1, TNFRSF1A, TNIP1, TOLLIP, TOMM40, TOR2A, TP53I13, TRADD, TRAF2, TRAPPC6A, TREX1, TRIM28, TRIM29, TRIM41, TRIOBP, TRMT2A, TRPC1, TRPT1, TSEN34, TSEN54, TSKU, TSR3, TSSC4, TSSK6, TST, TTC39B, TTLL12, TTYH1, TUBB4B, TUT4, TXNDC16, UBIAD1, UBL4A, UBP1, UBXN6, UCKL1, UFSP1, UHRF2, UQCC3, USE1, USP28, VAC14, VPS16, VPS28, VPS51, VPS8, VWA1, WDR13, WDR26, WDR74, WDR83, WDR86, WFS1, WRAP73, WSB1, WWP1, XAB2, YDJC, YIF1A, YIF1B, YIPF2, YY2, ZBTB17, ZBTB37, ZBTB4, ZBTB42, ZC3H8, ZDHHC12, ZDHHC24, ZER1, ZFP14, ZFP90, ZFPL1, ZFTRAF1, ZFYVE21, ZMAT5, ZMYM2, ZMYND19, ZNF141, ZNF182, ZNF222, ZNF223, ZNF224, ZNF25, ZNF282, ZNF283, ZNF324B, ZNF326, ZNF345, ZNF408, ZNF41, ZNF428, ZNF44, ZNF443, ZNF446, ZNF480, ZNF513, ZNF524, ZNF527, ZNF574, ZNF581, ZNF583, ZNF593, ZNF605, ZNF655, ZNF668, ZNF672, ZNF674, ZNF688, ZNF699, ZNF700, ZNF710, ZNF736, ZNF737, ZNF768, ZNF776, ZNF777, ZNF787, ZNF799, ZNF81, ZNF837, ZNF85, ZNG1C, ZNG1E, ZNG1F, ZNHIT1, ZNHIT2, ZNRD2, ZSCAN18

Column: 41467_2021_22695_MOESM3_ESM.xlsx-membersOfModule_7-hsa-miR-365a-5p
Caption: Supplementary Data 28-74
Genes (408): ABCG2, ACBD6, ACER2, ACKR2, ACSF2, ACSS1, ACTR3C, ADAM12, ADAM2, ADAM32, ADCK1, AFAP1, AFDN, AHNAK, ALKBH5, AMT, ANG, ANKRD24, ANKRD37, ANXA4, AP4B1, APBB2, ARHGEF4, ARHGEF5, ARMH4, ARMS2, ARNT2, ASB2, ASTE1, ATP2C2, BASP1, BCAR3, BCL2, BCL6, BDNF, BHLHA15, BHLHE40, BLTP3A, BTBD16, BTG2, C10orf90, C12orf75, C1orf115, C1orf21, C5orf46, C8orf58, CA2, CA4, CALM1, CBR1, CCDC127, CCSAP, CDO1, CERS4, CFAP184, CFAP263, CFAP45, CFAP53, CFAP96, CHKA, CIMAP3, CLDN9, CMYA5, COQ6, CORO2A, CRCT1, CRH, CRKL, CRYGN, CSNK2A2, CST6, CYP11A1, CYP26A1, CYP2J2, CYREN, DDIT4L, DENND4A, DLX5, DLX6, DNAH11, DNAJB6, DOP1B, DPRX, DRC10, DSP, DUSP1, DYNC2I1, DYRK2, EAF1, EDEM2, EFHD1, EFNA3, EIF4H, EOLA1, EPO, ERGIC1, ERO1A, ERRFI1, ERVH48-1, EXOG, EZR, FAM120A, FAM120AOS, FAM156B, FAM184A, FBXL16, FCRLB, FGD6, FGF9, FHL2, FLNB, FLT1, FMN1, FSCN2, FSTL3, GAB3, GALNT2, GAPDH, GARRE1, GASK1A, GATAD1, GBA1, GFOD2, GLIS3, GLP2R, GP6, GPR157, GPR17, GPT2, GRAMD1B, GREM2, GRHL1, GRHL3, HARS1, HCAR2, HCAR3, HERPUD1, HEY1, HFE, HILPDA, HK2, HMGB3, HSD11B2, HSF5, HTRA1, HTRA4, IDNK, IER3, IFNLR1, IGSF3, ING1, INHA, INHBA, INHBB, INSIG1, IRF2BP2, ITFG2, ITGA5, IVD, JPH1, KCTD10, KCTD11, KDM3A, KIAA0319, KIAA1549L, KIF2A, KIT, KLHL3, KLHL31, KMT2E, KRABD1, KRT15, KRT19, KRTAP17-1, KYAT1, LARP4B, LDHA, LEP, LIMCH1, LIMD1, LITAF, LONRF2, LRP2BP, LRRC1, LTBP1, LTF, LY6D, LYN, MACC1, MACROH2A1, MAFF, MAML2, MAN1C1, MAP3K8, MARCHF4, MED12L, METTL6, MFAP5, MGAT3, MICAL3, MID1, MLPH, MS4A15, MSL1, MSL3, MSRA, MTHFD1L, MTMR4, MTMR8, MTUS1, MUC1, MXI1, MYO1A, MYO7B, MYOF, NAXD, NCCRP1, NDRG1, NDRG2, NECTIN4, NEK11, NGLY1, NICN1, NIPA1, NOCT, NOL9, NPEPPS, NPNT, NRIP1, NT5DC4, NTF4, NXNL2, OCRL, OR2W3, OSGEP, OSMR, OTUB2, P3H2, P4HA1, P4HA2, PAM, PAPPA2, PARD3, PDE7B, PDK1, PDK3, PDLIM4, PDP2, PDZD7, PEDS1, PEG3, PFKFB4, PFKP, PGBD2, PHF21A, PHF7, PHKA2, PHYHIP, PIK3AP1, PIK3CB, PIK3R1, PJA1, PKD1L2, PKM, PKNOX1, PKP2, PLA2G2F, PLAAT2, PLAAT3, PLEKHA2, PLIN2, PLOD2, PNCK, POFUT4, POLR2H, PPL, PPP1R1C, PPP1R3B, PPP1R3G, PRDX6, PRKAB2, PRKCH, PRKD3, PROCR, PTPRR, QDPR, QPCT, RAB25, RAD51D, RANBP10, RANBP17, RASEF, RBFA, RBM22, RDH13, RIMKLA, RIOK1, RNF222, RNF223, RS1, RSRP1, S100A14, S100A6, SASH1, SCD, SCNN1G, SDHA, SEMA6A, SERPINB9, SETD4, SFXN2, SFXN3, SH3BP5, SH3PXD2A, SIGLEC6, SIPA1L1, SLAMF1, SLC25A25, SLC25A27, SLC25A35, SLC28A1, SLC2A1, SLC35F2, SLC38A3, SLC44A3, SLC60A2, SLC6A11, SLC6A6, SLC6A8, SLCO2A1, SLCO4A1, SNX27, SPAG4, SPDYE10, SPTLC3, SRSF5, ST7, STARD13, STAT4, STK24, SYNJ2, TADA2B, TANGO6, TBC1D8, TCAF2, TECR, TET3, TFAP2A, TFAP2B, TGM1, TK2, TMBIM1, TMEM107, TMEM179B, TMEM91, TNNT1, TOE1, TP53INP2, TPBG, TPD52L1, TPI1, TRAF3IP2, TRIM14, TRIM58, TRIP10, TSC22D1, TSC22D2, TTC9C, TVP23A, UGP2, UPK1B, UPK2, VDR, VGLL4, VSIG10L, VTCN1, WBP1L, WDR91, WNT5A, WWC3, XPC, YPEL4, ZCCHC2, ZFP62, ZIM2, ZMYND8, ZNF114, ZNF175, ZNF331, ZNF350, ZNF395, ZNF432, ZNF462, ZNF491, ZNF525, ZNF554, ZNF611, ZNF613, ZNF614, ZNF615, ZNF616, ZNF662, ZNF697, ZNF761, ZNF765, ZNF813, ZNF841, ZNF860

Column: 41467_2021_22695_MOESM3_ESM.xlsx-membersOfModule_8-hsa-miR-433-3p
Caption: Supplementary Data 28-74
Genes (490): ABCF3, ABCG1, ABHD11, ABHD12, ABHD15, ABI2, ACADVL, ACP2, ADAM19, ADAR, ADAT2, AFG2A, AHCY, AIDA, ALDH3A2, ALDH3B2, ALPK3, ALPP, AMOTL1, ANAPC7, ANKLE2, ANKRD26, ANKRD50, ANKRD54, ANKRD9, ANO1, ANO2, AREL1, ARHGEF11, ARHGEF37, ARL16, ASAP2, ATF7IP2, ATP6AP1, ATR, ATXN7L3, AUP1, B3GALT4, B4GALT3, BACE2, BAP1, BBOF1, BBS4, BBS9, BCAS4, BCAT2, BCL2L2, BCL7B, BET1L, BICD2, BLTP2, BMP1, BNIPL, BRD2, C20orf96, C2orf42, C2orf72, C6orf47, CACNA2D1, CALHM2, CALHM3, CAMK2G, CANT1, CAPRIN2, CARHSP1, CASC3, CC2D1B, CCDC12, CCDC14, CCDC181, CCDC88A, CD109, CD44, CD99L2, CDA, CDH26, CDK16, CDKN1A, CECR2, CEP170, CEP290, CEP295, CEP83, CHCHD10, CHID1, CKLF, CLDN4, CLTB, CMTM4, CNNM4, CNTLN, CNTRL, CPAP, CPLANE1, CSF2RB, CSF3R, CSRNP1, CTDSP2, CWC25, CXXC5, CYB561, CYP4V2, DAGLB, DAPK1, DAXX, DCPS, DCTN3, DDRGK1, DDX27, DDX43, DENND2D, DEXI, DGKA, DHPS, DHRS13, DHX16, DHX38, DISC1, DMXL2, DNAJC5, DPF2, DST, DTWD1, DTX4, DYNC2H1, EAF2, EBI3, EED, EIF1AD, EIF2B4, EIF2B5, EIF5A, ELF3, ELOVL6, ELP5, EPHA1, EPM2A, ERBB2, ERBB3, ESAM, ETV4, EXOSC10, FAM111A, FAM120C, FAM161A, FAM221A, FAM222A, FAM50A, FANCE, FBXO42, FCHSD2, FEM1A, FKBP2, FLT4, FLVCR1, FOXP1, FRAT1, FSD1L, GAB2, GALE, GDI1, GFER, GOLGA2, GORASP1, GPANK1, GPATCH1, GPR108, GSN, GUCA2A, GUCA2B, H1-0, H4C5, HACL2, HDAC5, HECTD2, HEMK2, HES2, HFM1, HIBCH, HSD17B7, IDH3G, IFI16, IFT56, IFT81, ILDR2, INPP4A, INPP5B, INSR, INTS6L, INTU, IP6K1, IQANK1, IRF1, IRGQ, ITPKC, ITPR2, JOSD1, KAT7, KAT8, KATNAL1, KATNAL2, KDELR1, KDF1, KHNYN, KIAA0586, KIAA0825, KIAA2013, KIF13A, KLF12, KLF4, KLF8, L3HYPDH, LAD1, LDHD, LEMD2, LENG1, LIMK2, LMLN, LRP12, LRRC8E, MAFG, MAL, MAP3K9, MAPK13, MBD1, MED13L, MED14, MED27, MED9, MEIS1, METTL16, MFSD2A, MGAT1, MIEF1, MINAR1, MMP11, MMP16, MRGBP, MTFR1L, MTMR11, MTRFR, MTX1, N4BP1, NAB2, NAPA, NDEL1, NECTIN1, NEK1, NEMP2, NFE2, NIBAN2, NIPAL2, NIPSNAP3B, NIT1, NME7, NOP9, NPRL2, NR2C1, NR2F2, NSUN6, NSUN7, ODF2L, OTUD7B, OVOL1, P2RY2, P4HTM, PACSIN3, PAPPA, PARVA, PBX3, PBXIP1, PCDH1, PCGF1, PCNX4, PDCD7, PDPK1, PGAP3, PGC, PHLDA3, PIAS2, PIGO, PIGS, PIM1, PINK1, PJVK, PLCL2, PLEKHG6, PMEL, POLDIP3, POLR3D, POR, POU2F3, PPFIBP1, PPME1, PPP1R14B, PPP2R2D, PRDM4, PRPF3, PRPF40B, PRRG2, PSG11, PSMG3, PTBP2, PTGFRN, PTPDC1, PTPRF, PXDC1, QSOX1, QTMAN, RAB11FIP5, RAB27A, RAB4B, RAB6B, RAF1, RAP1GAP, RASGEF1A, RBM15, RBM15B, RBM43, RECQL5, RFX7, RGL2, RHBDD2, RHOD, RIC8B, RING1, RINL, RMND5B, RNF167, RPGRIP1L, RUFY3, RUNDC1, SAP30BP, SCFD2, SCLT1, SDC1, SDC4, SDR39U1, SEC13, SEC24C, SERTAD3, SETDB2, SF3B2, SGF29, SH2D5, SH2D7, SH3BP5L, SIGMAR1, SLC12A6, SLC2A11, SLC30A2, SLC35A2, SLC35A4, SLC44A2, SLC6A12, SMARCB1, SMCR8, SMG5, SMIM5, SMPD2, SNRPN, SOCS7, SPAG7, SPATA7, SPATS2, SPECC1L, SPRYD3, SSU72, STAP2, STARD10, STIM1, STK35, STK39, STOML2, STRIP1, STX10, STX11, SULT2B1, SUN2, SUSD1, SYNGR3, TAPBPL, TASP1, TBC1D19, TBC1D22B, TBC1D2B, TBC1D32, TBCC, TESK2, TEX2, TFPT, TGOLN2, THADA, THEM4, TIMP2, TINCR, TIPE1, TLE4, TLE5, TMCO4, TMEM140, TMEM141, TMEM144, TMEM164, TMEM178A, TMEM229B, TMEM54, TMEM79, TMPRSS13, TNFAIP1, TNIP2, TNS3, TOM1, TPPP3, TPRA1, TPRG1L, TRAM2, TRDMT1, TRIM39, TRPC4AP, TRPS1, TSEN2, TTC23, TTC7B, TUBG1, TUBGCP3, UBE2M, UBE3D, UBTF, UCK1, USP22, USP43, UTP4, UTRN, VPS26B, VSIR, VWA8, WDR19, WDR33, WDR35, WDR37, WDR45, WRN, WSB2, YJU2, YKT6, YTHDC2, YY1AP1, ZBED1, ZBTB22, ZBTB3, ZBTB7B, ZFAND2B, ZFAND4, ZFYVE27, ZNF10, ZNF138, ZNF221, ZNF225, ZNF248, ZNF263, ZNF274, ZNF37A, ZNF382, ZNF384, ZNF394, ZNF398, ZNF404, ZNF43, ZNF519, ZNF532, ZNF546, ZNF559, ZNF573, ZNF660, ZNF691, ZNF7, ZNF708, ZNF711, ZNF740, ZNF750, ZNF780B, ZNF79, ZNF793, ZNF821, ZNF830, ZNF836, ZNFX1, ZNHIT6, ZP3

Column: 41467_2021_22695_MOESM3_ESM.xlsx-membersOfModule_9-hsa-miR-3664-5p
Caption: Supplementary Data 28-74
Genes (469): AAMP, ABHD4, ABRAXAS1, ABTB1, ACADM, ACAT1, ACIN1, ACOX3, AFG1L, AGFG2, AGTPBP1, AKT2, ALG10B, ALKBH8, AMBRA1, ANAPC4, ANGPT1, ANO6, AP1S2, AP4M1, APAF1, APLF, ARL13B, ARL6, ATF6B, ATG9A, ATP11B, ATP8B1, ATPSCKMT, B3GALNT1, B4GALT6, BAG2, BBS7, BEND6, BIN3, BIVM, BLOC1S3, BORCS8, BRPF1, BTBD1, BTBD3, C11orf68, C4orf46, C6orf136, C8orf88, C9orf85, CACNB4, CALD1, CAMKK2, CARS1, CBR4, CCAR2, CCDC122, CCDC142, CCDC71, CCDC71L, CCDC82, CCDC97, CCNB1IP1, CCP110, CDK17, CDK6, CDR2L, CEMP1, CEP120, CEP135, CEP162, CFAP36, CFB, CHD4, CHIC1, CIBAR1, CIRBP, CLCC1, CLDN12, CNPPD1, COG1, COG7, COX11, COX16, COX19, CPNE8, CREB1, CRTC2, CRYZ, CSNK1G3, CTDSP1, CYP2U1, CYRIB, DAG1, DBNL, DCAKD, DDX56, DECR1, DELE1, DEPDC5, DIDO1, DIMT1, DIPK2A, DMXL1, DNAJC10, DNAL1, DPM2, DPY19L1, DRG2, DUSP19, DXO, DYNC1H1, DYNC2LI1, EBPL, EGLN2, EIF4E3, ELMOD3, EMB, ENAH, ETV1, EXOC7, FAM117B, FAM168A, FAM174A, FAM53C, FAM8A1, FANCF, FAR1, FASTKD1, FASTKD3, FBLIM1, FBXL5, FBXO48, FBXW2, FCHSD1, FERMT2, FIGNL1, FIZ1, FOXP2, FRMD4B, GALT, GCA, GET1, GFUS, GIPC2, GJA1, GLRX2, GLS, GNB4, GNPDA2, GNPNAT1, GOLIM4, GOLM2, GPN2, GPR180, GPR85, GRHPR, GSK3A, GTF3C2, GTF3C5, GUF1, HDHD3, HELB, HGF, HHEX, HID1, HIGD2A, HMGB1, HPRT1, HS1BP3, HSD17B12, HSD17B14, HUWE1, IFT38, IFT74, IFT80, IFT88, IKBIP, IL11RA, IL1A, IMPA1, INAFM2, INTS13, INTS5, IPO11, IPO13, KANSL3, KBTBD3, KBTBD6, KCTD12, KDM2A, KITLG, KLC4, KLHDC1, KLHL15, KLHL18, KLHL2, KLHL22, KLHL42, KRI1, KRT7, LANCL1, LAPTM4B, LBR, LCORL, LDB1, LLGL2, LRRC41, LRRC70, LRRC8B, LSM8, LYPLAL1, LYRM7, LZTFL1, LZTS3, MADD, MANEA, MAP4K5, MAP9, MAPKAPK3, MAU2, MBLAC2, MBNL1, MBOAT2, MCOLN1, MDFIC, ME2, MED21, MED22, MEF2C, MEGF9, MEPCE, METTL25B, METTL4, MINDY1, MIS18BP1, MLF1, MMS19, MOB1B, MOGS, MRPL2, MSANTD4, MST1, MTHFD2L, MTMR2, MTMR3, MVK, MYEF2, NAB1, NAP1L5, NAT9, NCOA7, NEDD1, NFE2L1, NPLOC4, NRDE2, NRG4, NSUN3, NUCB1, NUFIP1, NUP214, NXF1, OCEL1, OCIAD2, OGFOD2, PABPC4L, PALM3, PBX2, PCDHB10, PCGF5, PCMTD2, PDZD2, PHF1, PHF6, PHOSPHO2, PI4KA, PIGF, PIGT, PIK3CA, PLAGL2, PLEKHA7, PLSCR4, PMS1, PNMT, POC1B, POLD4, POLR3G, POLR3GL, POT1, PPIL2, PPM1K, PPOX, PPP1R10, PPP2R1A, PREPL, PRKACB, PRKRIP1, PRORP, PRPF8, PRXL2C, PSIP1, PTCD2, PTGFR, PTPRG, PUS10, PUS7L, PYGO1, PYGO2, RALGPS2, RANBP3, RAP1GDS1, RAP2A, RAPGEF1, RARS2, RASSF3, RB1, RBM11, RBMS3, RCAN1, RCE1, RGS5, RLN2, RMDN1, RNASEH2B, RNF123, RNF40, RNFT1, ROCK1, ROGDI, RP2, RPS6KA3, RRP8, RSAD1, RUSF1, RXRB, SACK1G, SAP130, SCAI, SCAMP2, SDC3, SDHAF3, SEMA4A, SEPTIN7, SESTD1, SGK3, SGTB, SH3BGRL, SH3GLB2, SHC1, SHLD2, SIRT3, SLC10A7, SLC25A24, SLC25A28, SLC2A13, SLC30A4, SLC35B3, SLC38A12, SLF2, SLFN11, SLMAP, SLX4IP, SMAD5, SMARCC2, SMC6, SMURF1, SMURF2, SNTB1, SNTB2, SNX18, SPMIP1, SPRED1, STARD8, STAU2, STX6, SUPT6H, SVIP, SYDE2, TAF1D, TAF6L, TANGO2, TARBP2, TBC1D9, TBCEL, TCAIM, TCEAL1, TCF20, THAP10, THTPA, TIRAP, TLCD4, TMCO6, TMEM109, TMEM165, TMEM214, TMEM222, TMEM243, TMEM39B, TMEM50B, TMEM63B, TMEM67, TMPO, TMUB2, TMX3, TNPO2, TOB1, TPP1, TRAPPC10, TRIM17, TRIQK, TSPAN12, TTC31, TTLL4, U2AF1L4, U2AF2, UBA5, UBAP2, UBAP2L, UBE2E1, UBOX5, UBQLN4, UBTD2, UCN2, UGCG, UGGT2, UNC119, UPRT, URGCP, USP19, USP21, USP51, VPS18, VPS52, VRK3, WBP1, WDR25, WDR41, WDR46, WDR59, WDR6, WRAP53, WWC2, XRCC1, ZBED11, ZC3H12A, ZFP30, ZFYVE26, ZMAT3, ZMYM1, ZNF124, ZNF195, ZNF273, ZNF280C, ZNF341, ZNF354C, ZNF526, ZNF566, ZNF569, ZNF646, ZNF677, ZNF678, ZNF680, ZNF684, ZNF687, ZNF692, ZNF738, ZNF770, ZNF780A, ZNF839, ZSCAN22, ZSCAN25, ZSWIM1, ZZEF1

Column: 41467_2021_22695_MOESM3_ESM.xlsx-membersOfModule_10-hsa-miR-487b-5p
Caption: Supplementary Data 28-74
Genes (288): ABCA6, ABCA8, ABCA9, ABI3BP, ABTB3, ACKR1, ACSM5, ACSS3, ADAMTS1, ADAMTS5, AGPAT4, AKAP6, ALDH1A1, AMIGO2, ANGPTL1, ANGPTL2, ANGPTL7, ANK2, ANKRD33B, ANKS1B, ANTXR2, APOD, ARHGAP20, ARHGEF6, ART4, ASPG, ASPN, ASTN2, ATRNL1, B4GALT5, BAMBI, BICC1, BMP4, BMP5, BNC2, C14orf180, C16orf89, C1QTNF2, C1QTNF7, C1R, C1RL, C1S, C6, C7, C8orf76, CACNA2D2, CACNA2D4, CADM3, CAMK2A, CASK, CCDC136, CCDC80, CCND2, CCNG2, CDH11, CDKL1, CEMIP2, CENPV, CEP126, CES1, CFL2, CHAT, CLCN5, CLMP, CLU, CNTFR, CNTN5, CNTN6, COL11A1, COL14A1, COL6A6, COL8A2, COPZ2, CP, CPED1, CPXM1, CRABP1, CREB3L1, CRISPLD2, CRYL1, CTHRC1, CTSK, CXCL14, CYP24A1, CYP27A1, DCN, DKK1, DKK2, DOK5, DPYSL3, DRD1, DUSP4, ECM2, ECRG4, EDA, EFNB3, ELOVL3, EML6, ENPP1, ENPP2, ENTREP1, EPB41L2, EPDR1, EPHX1, EYA2, F3, FABP3, FAM171A2, FAP, FAT3, FBLN5, FEZ1, FGF10, FGF7, FGL1, FIBIN, FLRT3, FMO1, FOXO4, FREM1, FST, FXYD6, FZD10, GARNL3, GAS1, GATA6, GCM1, GDF6, GDNF, GLB1L, GLI2, GRAMD2A, GTF2IRD1, GXYLT2, GYG2, HAND2, HAS3, HDAC9, HOXC4, HOXC6, HOXC8, HS3ST6, HSD3B2, HSPA12A, ICAM4, IFITM10, IGFBP3, IL6R, IPCEF1, IRS1, ISLR, ITGBL1, KCNJ12, KIAA0513, LARP6, LDLRAD4, LEFTY2, LGI2, LINGO2, LOX, LOXL4, LRIG1, LRRC39, LRRN3, LUM, LYPD6, MAGI2, MAMDC2, MATN2, MCC, MCOLN2, ME3, MEIS2, MFAP4, MGP, MMP2, MYH13, MYOCD, NALCN, NBPF1, NECAB1, NFASC, NRIP3, NRP2, NUPR1, OCA2, OGN, OLFML3, OSBP2, PAMR1, PAPLN, PARD3B, PCDH10, PCOLCE2, PDGFC, PDGFRA, PDPN, PDZRN3, PDZRN4, PER3, PGF, PITX2, PKDCC, PLEK2, PLEKHH2, PLP2, PLXNA4, PMP22, PNMA8A, PODN, PON3, PPP1R3C, PRDM6, PRIMA1, PRKCA, PRKG1, PROM1, PRRT2, PRRX1, PTPRT, RAMP1, RAPSN, RARRES2, RBP1, RBP7, RFX8, RGS16, RNF114, RNF150, RNLS, RPP25, RSPO2, RUNX1T1, S100A1, SATB1, SBSPON, SCD5, SCN9A, SCRN1, SCUBE2, SELENBP1, SERPINF1, SETBP1, SGCA, SLC16A10, SLC43A1, SLC6A16, SLIT2, SMO, SMYD3, SNTA1, SNX30, SOX5, SPON1, SPP1, SPX, SRGAP3, SRPX, SSTR1, STARD5, STOX2, SYPL2, SYT15, SYTL5, TARS3, TCF21, TCTN2, TGFA, TGFBI, TGM2, TMEM120A, TMEM41A, TMEM98, TPST1, TRIM63, TSHZ2, TUB, TWIST2, VAT1L, VCAM1, VIPR2, VTN, WNT11, WNT2, WNT5B, WNT9A, ZFPM2, ZNF555

Column: 41467_2021_22695_MOESM3_ESM.xlsx-membersOfModule_12-hsa-miR-27a-3p
Caption: Supplementary Data 28-74
Genes (368): A2M, AACS, ABCC9, ACOT7, ADAMTS18, ADAMTS9, ADGRL2, ADRA2A, ADRB1, AGBL4, AKR1C3, ANKRD44, AP3M2, APLN, ARHGAP28, ARHGAP29, ARHGEF26, ARL3, ARMCX1, ARMCX2, ARRB1, ARRDC4, ASB9, ASPA, ATP12A, ATP6V1C2, BAIAP2L1, BDH2, BMX, C12orf56, C1orf54, C8orf48, CACHD1, CADM1, CALCRL, CALHM4, CALHM5, CARD16, CARD8, CASP10, CAV1, CAV2, CC2D2A, CCDC68, CCND1, CD34, CDC42EP4, CDH19, CEBPD, CEP19, CFI, CHD2, CHST10, CLMB, CNKSR3, CNPY4, COLEC10, COQ10A, CPQ, CRTAP, CSRNP3, CTNNBIP1, CUBN, CXXC4, CYP4X1, CYSLTR1, DACH1, DACT1, DCBLD1, DCBLD2, DCLK3, DCLRE1B, DCUN1D2, DDO, DDR2, DENND11, DGKE, DHRS3, DIPK2B, DLC1, DLG5, DMAC1, DNAAF11, DNAJC18, DOCK9, DZIP1, ECSCR, EDNRA, EEF1AKMT3, EFCAB7, EGFL6, ELAPOR2, ELK3, ELMO3, ELOVL2, ENC1, EOGT, EPHA3, EPHA4, EPHX4, ERC2, ERG, ERN1, ETS1, EXOC6, FABP5, FADS1, FAM13A, FAM13C, FAM162B, FAM216A, FAT1, FAT4, FGF13, FKBP1A, FKBP7, FNIP2, FOCAD, FRMD3, G0S2, GATM, GCOM1, GDF11, GIMAP1, GIMAP6, GIMAP8, GJC3, GLB1, GLT8D2, GNA14, GNG11, GPR183, GPRC5B, GPX7, GRB7, GRK7, GUCY1A1, GUCY1A2, GUCY1B1, HAPLN1, HAS2, HDGFL3, HMGCLL1, HNRNPL, HOXA10, HOXA13, HSD11B1, HSD17B2, HTR2B, ICA1, IDO1, IFT22, IFT46, IFTAP, IGF1, IGF2BP2, IL33, INPP1, IRAK1BP1, ITGA1, ITGA2, ITGA4, ITGB1BP1, JAM2, KAZN, KCNJ8, KCNS3, KDR, KL, KLF14, LDB2, LEF1, LHFPL6, LNP1, LPAR6, LRCOL1, LRP6, LRRC36, LRRC49, LRRTM2, LXN, MAGED2, MAGEH1, MAGI3, MAP10, MAP3K20, MAP4K4, MAPRE2, MCTP2, MECOM, MEOX2, MEST, MMACHC, MNMIP1, MPDZ, MPRIP, MYCT1, MYO1B, MYZAP, NAP1L3, NEK3, NFRKB, NHS, NIM1K, NNT, NOX4, NPY1R, NPY5R, NREP, NUBPL, NUDT6, NXPE3, OLFML1, OR51E1, OR51E2, OSBPL2, OVOL2, P2RY1, P2RY14, PAG1, PALMD, PAQR8, PATL1, PBX1, PCDH17, PCDH18, PCDHB12, PCDHB14, PCSK5, PDE1C, PDE3A, PER2, PHF2, PHLDA1, PHLPP1, PIP5KL1, PKP4, PLCB4, PLCL1, PLS3, POPDC1, PPM1L, PRCP, PRDM5, PREX2, PRICKLE1, PRPS1, PRPSAP1, PRTFDC1, PSD3, PTGR3, PTPRB, PTPRK, PTPRM, PTPRN2, RAB30, RAMP2, RARB, RASGRP3, RASSF9, RAVER2, RBM45, RBMX, RCBTB2, RERG, RESF1, RFTN2, RFX5, RHOJ, RILPL2, RMDN2, RNF10, RNF125, RNF152, RNF180, ROBO1, ROBO2, RSPO3, RXRG, SAMD5, SAT2, SCN11A, SDC2, SELE, SEMA6D, SHLD1, SHROOM4, SIPA1L2, SLC11A1, SLC12A2, SLC44A4, SLC4A4, SLC6A9, SLC7A8, SLC9B2, SLFN12, SLFN5, SMAD1, SMAD6, SMCO3, SNAI1, SNCAIP, SNRPA, SOCS1, SPAAR, SPARC, SPEF2, SPIRE1, STAT5A, STC1, STK17B, STXBP4, STXBP6, SUPT5H, SYCP2, SYN2, SYTL2, TBC1D30, TBC1D4, TCEAL7, TCF4, TCIM, TEAD3, TET1, THYN1, TJP1, TLE1, TM4SF1, TM4SF18, TMC7, TMEM108, TMEM218, TMEM42, TNFSF15, TNKS2, TNNT2, TRAPPC3L, TRIM16, TRIM2, TRIM32, TSPYL4, TTC5, TTL, TUBB2B, UACA, VANGL1, VSNL1, WIPF2, WNT3, ZBTB40, ZEB1, ZEB2, ZFP69, ZKSCAN7, ZNF2, ZNF229, ZNF233, ZNF236, ZNF287, ZNF30, ZNF32, ZNF510, ZNF521, ZNF560, ZNF599, ZNF608, ZNF641, ZNF792
